Paper: PMC4980790
Source: Rummagene, which extracts columns of genes from supplementary tables. Genes are given as human symbols even where the study used another organism, and not in the table's order.

Column: 12711_2016_232_MOESM2_ESM.xlsx-Table_S2-GENE
Genes (1912): A2ML1 AADACL3 AAMP AARS1 AASDH AASS ABCA10 ABCA12 ABCA13 ABCA4 ABCA6 ABCA7 ABCA9 ABCB10 ABCB5 ABCC11 ABCC12 ABCC2 ABCC3 ABCC5 ABCC6 ABHD1 ABHD12B ABI2 ABLIM1 ABT1 ACAA2 ACACB ACAD10 ACAD11 ACAN ACCSL ACMSD ACO1 ACOX1 ACOXL ACP3 ACSL3 ACSL5 ACSM3 ACSM4 ACSM5 ACTB ACTRT2 ADAM12 ADAM15 ADAM20 ADAM28 ADAM7 ADAMTS1 ADAMTS16 ADAMTS17 ADAMTS4 ADAMTS7 ADAMTSL3 ADCK1 ADD3 ADGRD1 ADGRD2 ADGRF1 ADGRG5 ADGRL3 ADGRV1 ADH7 AFM AFTPH AGA AGBL3 AGBL5 AGER AGK AGO3 AGT AGXT2 AIFM2 AJUBA AK5 AK8 AKAP11 AKAP5 AKAP9 ALAS1 ALCAM ALDH1B1 ALKBH3 ALLC ALMS1 ALOX15 ALOX15B ALPK2 ALPK3 ALS2 AMBP AMER3 AMHR2 AMPH ANAPC13 ANAPC5 ANK2 ANK3 ANKEF1 ANKMY2 ANKRD12 ANKRD17 ANKRD31 ANKRD34B ANKRD42 ANKRD50 ANKRD6 ANKZF1 ANO2 ANO6 ANXA11 ANXA3 AP4B1 AP4E1 AP4M1 AP5M1 APBB2 APC APOB APOH APPL2 AQP8 ARAP2 ARHGAP23 ARHGAP32 ARHGAP33 ARHGAP9 ARHGEF10 ARHGEF17 ARHGEF4 ARHGEF5 ARID4A ARID5B ARL10 ARMC2 ARMC3 ARMC8 ASAP2 ASAP3 ASB10 ASB14 ASB15 ASB16 ASB5 ASH1L ASPM ASXL1 ASXL2 ASXL3 ATAD5 ATF4 ATOSA ATP10B ATP10D ATP13A5 ATP1A4 ATP6V0A1 ATP6V0A4 ATP6V1C1 ATP8A2 ATP8B4 AUNIP AVEN AVIL AXDND1 AZGP1 B3GALT2 B3GNT4 B4GALT5 BAALC BACH2 BAZ2B BBS7 BCAR3 BCAS4 BCHE BCL2L1 BCL6 BCL9 BCO2 BCS1L BDH2 BDP1 BFAR BHMT2 BLK BLNK BLTP2 BMAL2 BMP10 BOD1L1 BPHL BPIFB4 BRCA2 BRINP1 BRINP3 BRIP1 BRIX1 BRWD1 BST1 BTBD10 BTBD19 BTBD2 BTBD3 BTBD8 BTRC BUB3 BUD31 C10orf90 C11orf16 C12orf56 C16orf54 C16orf78 C16orf89 C16orf96 C17orf78 C1S C1orf167 C1orf185 C1orf87 C1orf94 C2 C21orf91 C2CD3 C3orf70 C5 C5AR1 C6 C6orf118 C6orf136 C8B C8orf34 CA13 CABP1 CABP5 CACNA1C CACNA1E CACNA1G CACNA1I CACNA2D3 CACNB2 CALHM6 CAMK1D CAMSAP2 CAP2 CAPN12 CAPN14 CAPN3 CAPN8 CAPRIN2 CAPS2 CAPZA3 CARD19 CARD6 CARF CARMIL1 CARMIL3 CASP9 CASS4 CATSPERT CBLB CBY1 CC2D1B CC2D2A CCDC110 CCDC125 CCDC136 CCDC141 CCDC146 CCDC158 CCDC163 CCDC171 CCDC185 CCDC186 CCDC24 CCDC47 CCDC61 CCDC66 CCDC69 CCDC77 CCDC87 CCDC88A CCDC88C CCL25 CCN6 CCNB2 CCNJL CCNL1 CCS CCSER1 CCT3 CD101 CD14 CD226 CD300LG CD302 CD44 CD55 CD58 CD8B CDC23 CDC42BPA CDC7 CDC73 CDCP2 CDH18 CDH8 CDHR1 CDHR4 CDK12 CDK5RAP3 CDKL1 CDON CDPF1 CDRT4 CDS1 CEBPZ CECR2 CELSR2 CELSR3 CENPE CENPF CEP162 CEP192 CEP250 CEP295 CEP350 CEP43 CEP55 CEP85 CEP95 CERKL CES5A CFAP119 CFAP157 CFAP210 CFAP43 CFAP57 CFAP95 CH25H CHD2 CHD5 CHD8 CHEK1 CHEK2 CHIA CHMP1A CHRD CHRNA6 CHRNG CIART CIDEB CIMAP2 CIMAP3 CIMIP1 CIMIP7 CIPC CIT CKLF CLASP1 CLCA2 CLDN1 CLDN17 CLEC10A CLEC12B CLEC14A CLEC16A CLEC3A CLEC7A CLIP1 CLMN CLOCK CLYBL CMPK1 CMYA5 CNDP2 CNGA1 CNGB1 CNOT1 CNTNAP5 COCH COG3 COG6 COIL COL17A1 COL6A3 COL7A1 COPA COQ8A CORIN CORO2A COX10 COX20 CP CPEB3 CPLANE1 CPLX3 CPM CPNE8 CPS1 CPT1C CPVL CRB1 CRHBP CRNN CRTAC1 CSF3R CSMD2 CSMD3 CSN3 CSNK2A1 CST11 CTBP2 CTBS CTNNA3 CTSS CUBN CUL7 CWC15 CYB561A3 CYP24A1 CYP2B6 CYP2C18 CYP46A1 CYP4B1 CYP4F8 CYP7B1 DAAM1 DAPL1 DARS1 DBNDD2 DBT DBX2 DCAF12 DCDC1 DCDC2 DCHS1 DCHS2 DCLRE1A DCLRE1C DCPH1 DCSTAMP DCTN6 DDIAS DDO DDRGK1 DDX19A DDX24 DEFB129 DELE1 DENND4B DENND6A DEPP1 DEUP1 DGKG DGLUCY DHRS1 DHRS7C DHTKD1 DHX30 DHX34 DHX35 DHX38 DHX58 DHX9 DIAPH1 DIAPH3 DIS3 DLG5 DLGAP5 DLL3 DMBT1 DMP1 DMXL1 DMXL2 DNAH1 DNAH11 DNAH17 DNAH3 DNAH5 DNAH7 DNAH8 DNAH9 DNAJC17 DNAJC22 DNAJC24 DNASE1L3 DNHD1 DNMBP DNTTIP2 DOCK4 DOCK8 DOCK9 DOK2 DOP1B DPEP3 DPY19L2 DPYD DRAXIN DRC1 DRC12 DRC7 DSC2 DSC3 DSE DSEL DSG1 DSG2 DSG4 DSP DUSP8 DXO DYNC1H1 DYNC1I1 DYNLT5 DYRK3 DYSF DYTN E2F7 EBPL ECD ECH1 ECHDC2 ECHS1 ECM2 EFCAB13 EFCAB6 EFCAB8 EFEMP2 EFHB EGFLAM EHBP1L1 EHMT1 EIF2A EIF2AK1 EIF2S2 EIF3A EIF3E EIF4B ELAPOR1 ELP1 ELP2 ELP4 EMCN EMILIN2 EML2 EML5 ENDOV ENO2 ENOSF1 ENPP1 ENPP6 ENTHD1 EPB41L4A EPG5 EPHA5 EPHA7 EPM2A ERAP1 ERBB4 ERC1 ERCC6 ERGIC2 ERI2 ERMARD EVI5 EXOC2 EXOSC1 EXPH5 EXTL1 FAIM FAM111A FAM124B FAM135A FAM13A FAM149A FAM161A FAM161B FAM162B FAM184B FAM185A FAM186A FAM193A FAM216A FAM217A FAM228A FAM3B FANCA FANCC FANCE FAP FARP1 FAT1 FAT3 FAT4 FBH1 FBLN5 FBXL13 FBXL3 FBXL4 FBXO10 FBXO24 FBXW12 FBXW7 FCAMR FCGBP FCRL3 FCRLA FEZ1 FGD2 FGD3 FGF17 FGFR1OP2 FGGY FHAD1 FHIT FHOD1 FHOD3 FILIP1 FILIP1L FKBP4 FKBP6 FLG2 FMO3 FNBP1 FNDC1 FNDC7 FOXF2 FREM1 FREM2 FRMD4B FRMPD2 FRY FSAF1 FSD2 FSHR FSTL4 FTSJ3 FUCA2 FUT1 FUT2 FUT9 FYCO1 FYRD1 FZD6 G6PC2 GAA GABPB2 GABRR3 GALK2 GALNS GALNT13 GALNT7 GALNTL5 GANAB GARNL3 GARRE1 GAS2L3 GBA3 GBP5 GCAT GCC1 GCNT4 GDAP1 GDAP2 GDF15 GFPT2 GGA2 GGA3 GGCX GIGYF2 GJA10 GJC3 GLB1L3 GLDC GLRA3 GMFB GMNC GNL2 GOLGA3 GOLGA4 GOLGB1 GPALPP1 GPATCH2L GPATCH8 GPD1L GPLD1 GPR142 GPR151 GPR160 GPR171 GPR84 GRAMD1C GRB10 GREB1L GRHL3 GRIK2 GRIP1 GRIP2 GRK4 GRM7 GRSF1 GSTM3 GTF2A2 GTF2F1 GTF3A GTF3C4 GTSE1 H2AC1 HCN1 HDAC2 HEATR1 HEATR3 HEATR4 HEATR5A HEATR5B HECTD1 HECW2 HEG1 HELZ HERC1 HERC3 HERC5 HHLA2 HK2 HLA-DMA HMCN1 HMGB3 HPDL HPS1 HPS5 HRC HS1BP3 HS3ST5 HSBP1 HSD17B4 HSD17B6 HSDL2 HSF5 HSPA13 HSPA6 HTATIP2 HTR2B HTR3A IAH1 IARS1 IARS2 IBTK ICE1 ICE2 IDO2 IFI44 IFNGR2 IFRD1 IFT140 IFT22 IFT57 IGF2R IGFBP6 IGFL1 IGFLR1 IGSF10 IHO1 IL16 IL17F IL17RC IL19 IL23A IL23R IL25 IL27 IL31RA IL33R IL37 IL4R IMPA1 IMPG2 INHBC INPP1 INSRR INTS4 INTS8 INTS9 INVS IQCH IQCJ IQGAP3 IQUB IRAG2 IRGM ITGA11 ITGA2 ITGA3 ITGA6 ITGA7 ITGA8 ITGAL ITGB2 ITIH4 ITIH5 ITM2B ITPR2 ITPR3 ITPRID1 ITPRID2 ITSN1 ITSN2 JAK2 JAML KANSL3 KCNA10 KCNB1 KCND2 KCNK1 KCNK18 KCNRG KCP KDM3B KDM4B KDM5A KEL KIAA0586 KIAA0825 KIAA1191 KIAA1217 KIAA1549 KIAA1614 KIAA1671 KIF12 KIF13A KIF13B KIF17 KIF1C KIF21A KIF25 KIF27 KIF2B KIF5B KIF5C KIF6 KLHL27 KLHL32 KLHL33 KLK11 KLRF1 KMT2A KMT2B KMT2E KPLCE KPRP KPTN KRI1 KRIT1 KRT12 KRT15 KRT2 KRT20 KRT23 KRT24 KRT39 KRT40 KRTAP11-1 KRTAP24-1 KRTAP7-1 KYNU L3MBTL2 L3MBTL3 LAMA1 LAMA2 LAMA3 LAMA5 LAMB1 LAMB2 LAMB3 LAMB4 LAMC1 LANCL1 LARP6 LARP7 LARS2 LCOR LCORL LCP1 LDLR LEO1 LETM2 LIG4 LIN9 LINS1 LIPC LIPK LMAN1 LMNTD1 LMOD3 LMTK1 LNX1 LONP2 LONRF2 LOXHD1 LPCAT1 LPIN3 LPO LRBA LRIG2 LRIT1 LRIT2 LRIT3 LRP11 LRP6 LRRC17 LRRC31 LRRC34 LRRC4 LRRC43 LRRC63 LRRC74A LRRCC1 LRRIQ1 LRRN4 LRTM1 LRTM3 LSG1 LTN1 LURAP1L LY6G6D LYSMD2 LYST MACIR MACROH2A1 MAGEL2 MAK MAL2 MAMSTR MANBA MANEAL MAP10 MAP1B MAP2 MAP3K1 MAP3K19 MAP4 MAP4K1 MAP4K5 MAPK6 MAPKAPK3 MAPT MARCHF10 MARF1 MARK3 MARVELD2 MAST2 MAT1A MATN3 MATN4 MBD5 MBL2 MBOAT4 MC5R MCCC2 MCF2L2 MCOLN3 MDC1 MDH1B MDM4 MDN1 MED1 MEGF10 MEP1A MEP1B METTL18 METTL5 METTL8 MFAP5 MFSD2B MFSD6 MGAM2 MGAT4D MGAT5B MIA3 MICAL1 MICAL2 MICU3 MINDY4 MITF MKI67 MKNK2 MLNR MMEL1 MMP20 MMUT MOCOS MOK MPDZ MPHOSPH9 MPIG6B MPP3 MPZL2 MROH9 MRPL22 MRPL3 MRPL4 MRPL49 MRPS18B MRPS23 MRPS35 MRPS9 MS4A14 MS4A18 MSH2 MSH3 MSH6 MSS51 MST1R MSTN MTARC1 MTARC2 MTHFD1L MTMR4 MTMR6 MTUS1 MTUS2 MUC16 MVP MYBPC2 MYBPHL MYG1 MYH15 MYH4 MYH9 MYO10 MYO15A MYO16 MYO19 MYO1H MYO3B MYO5B MYO9A MYOC MYOF MYOM3 MYPN MYSM1 N4BP2 NAA25 NACAD NAIP NAT9 NCR3 NDST3 NDUFAF7 NEBL NECAP1 NEDD4 NEIL2 NEK3 NEMF NEU3 NEUROD4 NF1 NFASC NFAT5 NFATC4 NFE2L1 NFE2L3 NFKBIL1 NFXL1 NGEF NHLRC2 NHSL1 NIBAN1 NIBAN3 NID1 NID2 NIF3L1 NIFK NIN NISCH NKAPD1 NKAPL NKIRAS1 NLRP1 NMUR2 NOA1 NOBOX NOD2 NOL6 NOL8 NOP53 NOP9 NOS1 NOS2 NOSTRIN NOXRED1 NPAT NPC1 NPC1L1 NPHS2 NPR1 NPSR1 NPY1R NPY5R NR3C1 NR3C2 NRP1 NRXN3 NSD1 NSD3 NSMAF NSMCE4A NT5DC4 NUDT15 NUDT17 NUDT6 NUMB NUP133 NUP153 NUP210 OAS2 OCA2 ODC1 ODF4 OGFR OIT3 OLFM3 OLFML2A OLFML3 OMG OPA1 OR10D3 OR10G3 OR10G6 OR10J1 OR10J5 OR10R2 OR10T2 OR10V1 OR10Z1 OR11H4 OR11L1 OR13A1 OR14C36 OR14J1 OR1J2 OR1K1 OR1Q1 OR2A2 OR2A5 OR2AE1 OR2AP1 OR2B6 OR2D3 OR2L13 OR2T6 OR2V1 OR2Z1 OR4D5 OR4E2 OR4F15 OR4K14 OR4Q2 OR4Q3 OR4S2 OR51E2 OR51I1 OR51M1 OR52B2 OR52E5 OR52M1 OR56A3 OR5A1 OR5AC2 OR5AK2 OR5AU1 OR5B17 OR5B3 OR5V1 OR6A2 OR6C2 OR6K6 OR6N1 OR6N2 OR6Y1 OR7G2 OR8B8 OR8D4 OR8I2 OR8S1 OR9G1 OR9I1 ORC4 OSTN OTOG OTOGL OTOP1 P4HA3 PADI3 PAK1 PALB2 PAM PAPPA2 PAQR5 PARD3B PARD6B PARM1 PARP2 PARP3 PAX4 PBX3 PCDH15 PCDH17 PCDHGA1 PCDHGC3 PCLO PCM1 PCNT PCNX1 PCNX4 PCSK7 PCYT1A PDCD6IP PDE4DIP PDE6A PDF PDK1 PDK2 PDK4 PDLIM5 PEAR1 PEX1 PEX11B PEX19 PGLS PGM1 PHACTR3 PHACTR4 PHF2 PHF20 PHF3 PHLDB2 PHLPP1 PI16 PIAS1 PIBF1 PIK3C2G PIK3IP1 PIK3R4 PIKFYVE PIPOX PJVK PKD1L3 PKD2L1 PKHD1 PKHD1L1 PKN2 PKNOX1 PLA2G2E PLA2G4D PLA2G4E PLA2G4F PLA2R1 PLAT PLCB1 PLCB2 PLCD4 PLCE1 PLD5 PLEKHG3 PLEKHG5 PLEKHH1 PLIN2 PLK3 PLXNA2 PLXNA4 PMEL PNMA2 PNMA8A PNMA8B PNPLA5 PNPLA6 POFUT4 POLE POLK POLN POLQ POLR1A POMGNT1 POMK PON1 POP1 POU1F1 PPARGC1A PPDPFL PPFIBP1 PPIG PPIP5K1 PPP1R15B PPP1R3A PPP1R42 PPP1R9A PPP4R2 PPRC1 PRAM1 PRAME PRDM4 PREP PREX2 PRKAB2 PRKAG3 PRKCSH PRKD3 PRKN PRMT5 PROKR1 PROSER3 PROZ PRP4K PRR11 PRR14L PRSS16 PRSS21 PRSS48 PRTG PRUNE2 PSMB6 PSMC3IP PTCHD4 PTER PTP4A1 PTPDC1 PTPN21 PTPN7 PTPRB PTPRE PTPRQ PUS10 PYGM PYROXD1 QRFPR QRSL1 QSER1 QSOX2 R3HDML RAB11FIP1 RAB44 RAB5C RAC2 RAD50 RAD51B RAD51C RAD52 RAD9B RAG2 RALGAPA1 RALGAPA2 RALGPS1 RALGPS2 RANBP2 RARB RARS2 RASAL2 RASL11A RASSF6 RB1 RBBP5 RBBP6 RBFA RBFOX1 RBFOX2 RBFOX3 RBL2 RBM12B RBM23 RBM26 RBM28 RBM5 RBP5 RCHY1 RDH13 REDIC1 REEP5 RELCH REM2 REP15 RET REV1 RFC4 RFX1 RGP1 RGS18 RHNO1 RHOBTB2 RIF1 RIGI RIMS2 RINT1 RMDN2 RNASEL RNF122 RNF135 RNF14 RNF151 RNF17 RNF20 RNF217 RNF32 RNF43 RNFT1 ROBO3 ROS1 RP1 RP1L1 RPA1 RPAP1 RPAP3 RPGRIP1 RPL13A RPS6KA2 RPS8 RPTN RPUSD2 RRBP1 RRN3 RRP7A RRS1 RSPH14 RSRP1 RTKN RTN1 RTN4 RTP3 RUBCN RUFY3 RUNX1T1 RUSF1 RWDD2B RXFP4 RXRG RYR1 RYR3 S100A13 S1PR3 SACK1B SAMD14 SAMD9 SAP130 SASH1 SAXO2 SCN10A SCN11A SCN7A SCP2 SCRN2 SCRN3 SCUBE2 SCYL1 SCYL3 SDAD1 SDC4 SDF2 SDR16C5 SDSL SEC14L2 SEC16A SEC16B SEC31B SECISBP2L SELE SEMA3A SEMA3B SEMA4A SEMA4D SEMA5A SERHL2 SERPINA1 SERPINA11 SERPINB10 SERPINB12 SERPINB7 SESTD1 SETBP1 SETD2 SETX SEZ6 SF3A3 SFI1 SFTPA1 SFTPD SFXN1 SFXN3 SGCB SGCG SGMS2 SGO2 SGSH SGSM1 SH2B1 SH3PXD2A SHBG SHC4 SHD SHROOM1 SIM1 SIPA1L1 SIPA1L2 SIPA1L3 SIRAL2 SIRT4 SIRT5 SLAMF9 SLC10A6 SLC11A1 SLC12A4 SLC12A6 SLC13A5 SLC16A4 SLC17A1 SLC17A4 SLC1A1 SLC1A2 SLC22A2 SLC23A2 SLC24A1 SLC24A3 SLC24A5 SLC25A21 SLC25A48 SLC26A2 SLC26A3 SLC26A4 SLC27A6 SLC35G2 SLC37A2 SLC38A12 SLC38A9 SLC39A7 SLC44A3 SLC44A4 SLC4A3 SLC4A9 SLC5A11 SLC5A4 SLC5A8 SLC5A9 SLC67A2 SLC6A12 SLC6A17 SLC8A3 SLC9A1 SLC9B2 SLF2 SLIT1 SLIT3 SLX4 SMARCA4 SMARCAL1 SMCO2 SMG1 SMOC2 SMPD1 SMPDL3A SMURF1 SNAP47 SNAP91 SNAPC4 SNCAIP SNTA1 SON SOWAHB SPAG1 SPAG9 SPATA19 SPATA3 SPATA46 SPC24 SPCS3 SPESP1 SPICE1 SPINK5 SPMIP2 SPMIP9 SPN SPOCD1 SPOUT1 SPRED1 SPTBN2 SPTBN5 SPTLC1 SPTY2D1 SQSTM1 SREK1 SSC5D SSH2 ST7 ST8SIA5 STAMBP STARD6 STAT2 STEAP4 STK16 STK36 STK4 STOML1 STRA8 STRC STXBP1 SUCLG2 SUGCT SULT6B1 SWT1 SYDE2 SYNGAP1 SYNM SYTL1 SYVN1 SZT2 TAAR9 TAB2 TACC1 TACC2 TARBP1 TARS2 TARS3 TAS2R1 TAS2R38 TASOR2 TBATA TBC1D2 TBC1D21 TBC1D32 TBC1D5 TBC1D7 TBPL1 TBX2 TBX20 TBX6 TBXAS1 TCAF2 TCEA3 TCN1 TDO2 TDRD1 TDRD12 TDRD3 TECTB TEDDM1 TENM4 TERB1 TESPA1 TET1 TET3 TEX15 TEX26 TEX44 TF TFAP2D TFAP2E TFEC TG TGM1 TGM5 TGM6 THADA THAP4 THNSL2 THSD7B THYN1 TIAL1 TICRR TIGD2 TIMM13 TJP3 TLE1 TLL2 TLR2 TLR5 TMC2 TMCO2 TMEM100 TMEM116 TMEM132C TMEM145 TMEM14A TMEM192 TMEM200A TMEM205 TMEM232 TMEM247 TMEM63A TMEM71 TMEM81 TMIGD3 TMOD3 TMPRSS15 TMPRSS3 TNC TNFAIP6 TNIK TNIP1 TNN TNNI3K TNRC6B TNS3 TNXB TOGARAM1 TOGARAM2 TOPBP1 TOR1AIP2 TP53BP1 TP53BP2 TPD52 TPGS2 TRAIP TRAK2 TREML1 TRIM10 TRIM17 TRIM31 TRIM33 TRIM39-RPP21 TRIM77 TRIML2 TRIO TRIP12 TRMT11 TRPM2 TRPM3 TRPS1 TRPT1 TSEN15 TSHZ2 TSLIG3C TSNAXIP1 TSR1 TSSK3 TTC17 TTC24 TTC8 TTF2 TTI2 TTLL2 TTLL7 TTLL8 TUB TUBAL3 TULP4 TXLNB TXNDC2 TYW1 UBA7 UBAP1 UBE2E3 UBN1 UBQLNL UBR4 UEVLD UGCG UGDH UHMK1 ULK3 UMODL1 UNC13B UNC13C UNC45B UNC5B UPF2 UQCRC1 URB1 URGCP URI1 USH1C USH2A USP35 USP40 USP44 USP48 UTP15 UTP20 UTP25 UTRN UXS1 VARS2 VCAN VEPH1 VIT VNN2 VPS11 VPS13C VPS33B VPS35L VPS45 VTCN1 VWA3A VWA5A VWA5B1 VWA5B2 VWA7 VWA8 VWF WBP1 WDFY3 WDFY4 WDHD1 WDR17 WDR19 WDR27 WDR3 WDR38 WDR64 WDR7 WDR70 WDR74 WDR77 WDR83 WFDC13 WFDC3 WHR1 WIF1 WNK1 WRAP73 XDH XIRP1 XIRP2 XPC XPO5 XPR1 XRCC2 XRN2 YLPM1 ZACN ZBBX ZBP1 ZBTB11 ZBTB2 ZBTB21 ZBTB32 ZBTB49 ZC3H12C ZC3H14 ZCWPW2 ZDBF2 ZDHHC3 ZFAND4 ZFP1 ZFP42 ZFR2 ZFYVE16 ZFYVE26 ZG16 ZNF10 ZNF114 ZNF165 ZNF175 ZNF184 ZNF212 ZNF214 ZNF217 ZNF227 ZNF239 ZNF24 ZNF251 ZNF283 ZNF292 ZNF311 ZNF318 ZNF358 ZNF366 ZNF385B ZNF391 ZNF404 ZNF407 ZNF414 ZNF462 ZNF473 ZNF496 ZNF501 ZNF502 ZNF514 ZNF518A ZNF536 ZNF551 ZNF554 ZNF576 ZNF597 ZNF605 ZNF608 ZNF615 ZNF644 ZNF648 ZNF672 ZNF683 ZNF684 ZNF7 ZNF706 ZNF772 ZNF790 ZNF804A ZNF804B ZNF814 ZNF836 ZNF862 ZNFX1 ZP4 ZPR1 ZRANB3 ZSCAN12 ZSCAN16 ZSCAN31 ZSCAN9 ZSWIM5 ZSWIM8
